Paper: PMC12866396
Source: Rummagene, which extracts columns of genes from supplementary tables. Genes are given as human symbols even where the study used another organism, and not in the table's order.

Column: 13148_2025_2043_MOESM4_ESM.xlsx-Table_S1-Table_S1_The_clinical_characteristics_of_25_male_RPL_patients_and_25_healthy_controls
Genes (28): CCL2, CCL4, CCL8, GLOD4, PSMA2, PSMA3, PSMA4, PSMB1, RPL10, RPL11, RPL12, RPL13, RPL14, RPL15, RPL17, RPL18, RPL19, RPL21, RPL22, RPL23, RPL24, RPL3, RPL4, RPL5, RPL6, RPL7, RPL8, RPL9

Column: 13148_2025_2043_MOESM4_ESM.xlsx-Table_S2-Unnamed_2
Genes (240): AAAS, ABR, ACMSD, ACOT2, ADAMTSL1, ADIRF, AFDN, AFG2A, AHRR, AJAP1, AKR1C3, AKR1C8, ANO10, ANO7, AOPEP, ARFGEF3, ARHGAP35, ARMC12, ASPHD2, ATP8B1, AUTS2, AXIN1, BACH2, BTNL2, CASP9, CASR, CATSPERG, CCDC141, CELSR1, CELSR2, CFAP61, CHLSN, CHRM3, CHST11, CKS2, CLDN17, CLMB, CNKSR3, CNOT6L, COL21A1, CORO2B, CPNE5, CSMD1, CWH43, CYP2C18, CYP2C19, CYP2C8, CYP2C9, DCDC2C, DCLK2, DGKQ, DLG2, DLGAP2, DNAH14, DYNC2H1, EBF3, EDNRB, ELAVL3, ENPP6, ERICH1, ERVV-2, ESRRG, EYS, FAM8A1, FBN1, FBP2, FCHO2, FGF2, FHOD3, FOXH1, FREM1, FSD1, GAK, GHR, GLT6D1, GLYAT, GP5, GPR37, GPR39, GRID1, GSTA3, HCN1, HIBADH, HID1, HLA-DQB1, IFRD1, IFT140, IL17A, IL19, INSL3, IRGC, JPH3, JSRP1, KAT2B, KCNAB2, KCNB2, KCNC1, KCND3, KCNIP4, KCNJ6, KDM4D, KIF26B, KLHL26, KLHL30, KMT2C, KRTAP9-3, LDLRAD2, LGI4, LRTM2, LTF, LY86, MAGI1, MAST3, METTL22, MLLT3, MRAP, MRGPRF, MS4A5, MS4A6A, MTCL1, MTMR7, MTUS2, MUCL1, MXI1, MYO1D, NALF1, NCAPG2, NECAB1, NELL2, NFATC2, NGEF, NINL, NRAP, NRIP1, NUMBL, NXN, OCA2, OGFOD3, OR10A6, OR10A7, OR4A16, OR4C3, OR51B5, OR52B6, OR5AS1, OR5F1, OR5H6, OR6C3, OR6C6, OR9K2, PCBP3, PCLO, PFKP, PGCKA1, PICK1, PLEKHM3, PMEPA1, PNPLA7, POU6F2, PREP, PROKR2, PRR5L, PTGFRN, PYROXD2, RAB11FIP3, RALYL, RBMS1, RET, RGMA, RGPD3, RIMS2, RIPK1, RPRD1A, RPS6KA2, RTN4RL1, SACK1E, SAMD3, SCFD2, SCGB3A2, SELPLG, SERTAD2, SGCG, SH3BP4, SHANK2, SIGLEC5, SIM2, SKI, SLC16A3, SLC22A9, SLC2A13, SLC37A1, SLC38A2, SLC44A5, SLC5A10, SLC5A5, SLC66A3, SLCO1B1, SLCO1B3, SMOC2, SNED1, SNTG2, SPINK7, ST6GALNAC5, STK32B, STOX2, STPG2, SUCLG2, SYNPO2, TANC1, TBC1D16, TCF4, THRB, TLE6, TMEM117, TMEM9B, TPO, TRANK1, TRIM2, TRPC7, TSSK1B, TXLNB, UBTD1, UGT2A2, UNC79, USH2A, UVSSA, VANGL2, VPS13B, VWA3B, WFIKKN1, WHAMM, WSB2, WT1, XRCC4, XYLB, ZDHHC14, ZDHHC5, ZNF138, ZNF311, ZNF33B
